Paper: PMC12284994
Gene lists read by software from the paper's tables and supplementary files (Rummagene). Names were converted to human gene symbols, whatever the organism studied; row order is not kept.

Column: IANN_57_2536200.nxml-Table_2-Gene_symbol
Genes (6): CD24, CDK6, EGFR, IRS2, KIF4A, SOX9
